Paper: PMC6354689
Source: Rummagene, which extracts columns of genes from supplementary tables. Genes are given as human symbols even where the study used another organism, and not in the table's order.

Column: cmar-11-1069.nxml--Gene
Caption: expression. All primers were designed with Primer Premier 6 Software and are listed in **Table 1**  Primer pairs used for real-time PCRRTKNHDAC1HDAC2HDAC3HDAC8p53P21BaxPUMAGAPDH
Genes (7): BBC3, GAPDH, HDAC1, HDAC2, HDAC3, HDAC8, RTKN
